Paper: PMC9689550
Source: Rummagene, which extracts columns of genes from supplementary tables. Genes are given as human symbols even where the study used another organism, and not in the table's order.

Column: diagnostics-12-02882.nxml--Gene
Caption: that 34 genes had significant functions (p < 0.001). The results are shown in **Table 3**  Prognostic marker information in cancer tissue of the top 20 genesCCNA2CDK1CCNB1TOP2ABUB1TP53BUB1BCCND1KIF23MYCKIF11NCAPGCCNB2KIF20AKIF4AASPMTPX2DLGAP5KIF15ESR1CREBBPPTENAKT1SMAD4CDKN2ACNOT3MELKEGFRRAD51HRASMDM2CEP55ERBB2NUSAP1
Genes (34): MDM2, ASPM, CEP55, KIF23, KIF4A, CCNB1, PTEN, CREBBP, CCND1, EGFR, ESR1, MELK, ERBB2, CCNA2, KIF15, TOP2A, CCNB2, KIF11, DLGAP5, CDKN2A, TP53, HRAS, CNOT3, BUB1, CDK1, NUSAP1, MYC, TPX2, BUB1B, NCAPG, RAD51, AKT1, KIF20A, SMAD4
